Paper: PMC9410786
Source: Rummagene, which extracts columns of genes from supplementary tables. Genes are given as human symbols even where the study used another organism, and not in the table's order.

Column: ECAM2022-3478861.nxml--Gene; ECAM2022-3478861.nxml--Ensembl
Caption: SYNE1, SPTA1, USH2A, KMT2C, PCLO, HMCN1, and FAT3, which were analyzed subsequently (Figure 1(c), **Table 1**  The information of 16 frequently mutated genesENSG00000141510ENSG00000155657ENSG00000168702ENSG00000091656ENSG00000181143ENSG00000154358ENSG00000164796ENSG00000143631ENSG00000183117ENSG00000131018ENSG00000163554ENSG00000042781ENSG00000055609ENSG00000186472ENSG00000143341ENSG00000165323
Genes (16): FLG CSMD1 FAT3 LRP1B HMCN1 KMT2C TP53 USH2A PCLO SYNE1 MUC16 CSMD3 SPTA1 OBSCN ZFHX4 TTN
